Paper: PMC8722310
Source: Rummagene, which extracts columns of genes from supplementary tables. Genes are given as human symbols even where the study used another organism, and not in the table's order.

Column: 12943_2021_1445_MOESM1_ESM.xlsx-Table_S2-Unnamed_5
Caption: DNA isolated from six localized PCa tissues compared to six adjacent normal tissues (Table **S1**)  Additional file 1: Table S1. Patient cohorts and characteristics. Table S2. List of biomarker assays for MSRE analysis of liquid biopsies. Table S3. Classification results of benign versus mCRPC. Table S4. Classification results of primary PCa versus mCRPC. Table S5. Classification results of benign versus primary PCa GSc 9+. Table S6. Classification results of benign+primary PCa versus mCRPC. Table S7. Clinical data of mCRPC responder and non-responder patients. TableS8. Classification results of mCRPC non-responder post-treatment vs. mCRPC responder post-treatment. TableS9. Classification results of mCRPC non-responder post-treatment vs. mCRPC responder post-treatment PMR-values from patients that underwent Abiraterone-acetate treatment. Table S10. Primers used for ms-qPCR assays
Genes (77): ACSS3, ADCY4, AKR1B1, ALOX5, AOX1, APC, ARL9, ARMCX1, ARMCX2, BCL6, CACNA1D, CCND2, CD44, CDO1, CELF2, CHST11, CPVL, CRABP2, CYBA, CYP11A1, CYP27A1, DHRS4L2, DNAH10, EFS, EYA4, FLRT2, FOXI2, GDAP1L1, GSTP1, HAAO, HAPLN3, HIF3A, HOXA7, ISM1, KCTD1, KLF8, KLHL34, KLK10, LDAH, LRRC4, MAP7D3, NKX2-6, NOL3, NRIP2, OSBPL5, PCDHGC4, PROM1, RARA, RARB, RGS20, RND1, RNF152, SALL1, SCGB3A1, SERPINB1, SERPINB9, SHF, SHROOM4, SLC16A2, SORCS3, SPARC, SPATS1, TAC1, TAMALIN, TBX20, TCAF1, TIMP1, TJP2, TMEM106A, TMLHE, TNFAIP8, TPM4, TRH, TRIP6, TXNRD1, ZNF154, ZSCAN12

Column: 12943_2021_1445_MOESM1_ESM.xlsx-Table_S3-Unnamed_7; 12943_2021_1445_MOESM1_ESM.xlsx-Table_S4-Unnamed_7
Genes (68): ACSS3, ADCY4, AKR1B1, ALOX5, AOX1, APC, ARL9, ARMCX1, ARMCX2, BCL6, CCND2, CD44, CDO1, CELF2, CHST11, CPVL, CYBA, CYP11A1, CYP27A1, DHRS4L2, DNAH10, EYA4, FLRT2, FOXI2, GDAP1L1, GSTP1, HAAO, HAPLN3, HIF3A, HOXA7, ISM1, KCTD1, KLF8, KLHL34, KLK10, LDAH, NKX2-6, NOL3, OSBPL5, PCDHGC4, PROM1, RARA, RARB, RGS20, RNF152, SALL1, SCGB3A1, SERPINB1, SERPINB9, SHF, SHROOM4, SLC16A2, SORCS3, SPARC, SPATS1, TAC1, TAMALIN, TBX20, TCAF1, TJP2, TMEM106A, TMLHE, TPM4, TRH, TRIP6, TXNRD1, ZNF154, ZSCAN12
